Paper: PMC10258790 (part 3 of 5)
Source: Rummagene, which extracts columns of genes from supplementary tables. Genes are given as human symbols even where the study used another organism, and not in the table's order.

Column: 41467_2023_39191_MOESM5_ESM.xlsx-GOM_vs_RAD-Unnamed_2
Caption: and WL groups compared with the NC group. In situ Hi-C assays of all **2**  Supplementary Data 2
Genes (2365): TAGAP, OMD, ENTPD2, MANEA, FGF12, PROSER2, CDH2, FNDC5, AEBP1, PRSS12, CH25H, ASPH, CDH13, DMD, LCK, MAPK15, IFITM3, MN1, LRRC24, SEMA3F, GRAP2, GPR180, PLS3, MX2, IER3, EIF5A2, MACROD2, ALOX5, COL27A1, AGO4, TRIM38, ADAM12, SEMA5A, MDGA2, JAML, TRIB1, RRAD, FOXF1, JAKMIP2, UQCC5, QSOX1, RET, CYBRD1, GNG8, FCER1G, ALDH2, ANGPT4, NRAP, TCTN1, GPT2, CEP135, LSAMP, MINDY4, PEG3, SCRN2, HOXA5, DDC, GASK1A, GRIN3A, AGRN, D2HGDH, COL4A5, TGM1, TMOD2, TDRP, RGCC, FAM20C, GPC4, RASSF6, GPRC5D, MPP3, LTBP2, KLHDC8B, TMEM144, MAPK4, CD8A, NANOS1, TRPS1, PCDH17, HCAR1, PMPCB, PCSK1N, SERPINE1, VASN, WDHD1, GPR153, ETFDH, FGL1, PAMR1, HOXD3, SLC5A6, NOBOX, CPOX, CATSPERT, HRH2, SGK2, SLC26A2, GPRC5A, HSD17B12, GPX3, ACADL, MRPL15, FCER1A, STAP1, TFPI2, ZNF106, FAM117B, FOSB, RASSF8, EGFLAM, PRKG1, PDGFRL, LPL, ZNRD2, CDC42BPG, TP53I11, SUCLA2, GRAMD1B, ATF7IP2, CA3, ECHDC2, HOXC5, NREP, NPNT, SAMD12, IKZF1, CD5, TUBA4A, SMIM35, SKIDA1, DLG3, SLPI, CD22, CYP4V2, TYRO3, GMDS, CSTPP1, RNF150, HOXA1, RXRG, GIPR, DPP4, PPIF, MBOAT1, APBB1, TLL2, CDON, PLA2G6, ARG1, ARL9, A2ML1, STXBP1, HOXB6, BMPR1B, TMEM26, GDF11, ARHGEF5, ZNF503, PIEZO2, DAO, SEMA3A, KCTD12, ANKRD6, SIX1, TEAD4, PARD6G, ENPP3, AMOTL1, XCL1, NDRG1, SSBP3, ANKRD55, FFAR4, KCNAB2, RGS1, GPR27, RHPN2, SLC24A3, VCAM1, SH3RF1, ZBTB7C, PTPN7, TRANK1, CAMK1G, PLEK2, GNA14, GPR82, PIM3, ARHGEF39, ITIH1, NDUFS8, GPR171, PTGS2, HES6, CACHD1, NOPCHAP1, IGFALS, JADE3, BNIP3, MMUT, ETV5, C1QTNF6, SIT1, THBS1, KRT7, PLIN4, LDLR, KRT14, CHST15, NCF1, DHX34, PRKCQ, HOXC6, ANKRD24, MTCL1, ZNF697, HEMK2, ANPEP, LRP11, SDC2, SCN1B, DDHD1, PPP1R9A, OSBPL3, FAM169A, CCNB2, FARP2, ISOC1, NTPCR, BNC1, MT-ND4, CDC14A, GRID1, CRABP2, PLCB2, IL15, MEOX2, AHCYL2, AP1G2, RNF128, MYC, TIMP4, SMPDL3A, FBXL16, XKR5, NALCN, PHYHD1, SURF2, HSPA12A, ERBB4, EIF4EBP1, SORBS1, CDC42EP3, STMN3, TRAF1, CCR5, MCU, RGS17, ROM1, GTF2F2, RABEP1, LMNB1, RHBDD3, SLC25A3, TNFAIP6, EGR2, ADAM8, KIF1A, TSNAXIP1, RASAL3, HIGD1B, COBLL1, LIF, ECM1, PTPRCAP, IGFBP2, CNP, ITGA7, KLHDC9, S1PR4, ELMO3, SPIRE2, SLCO5A1, ROBO2, MDH1, NEBL, PI15, RGS2, ADCY2, ST14, COL6A6, IL33, HOXC9, SELENBP1, ADAMTS3, LRCH4, SLC12A7, MICALL2, SCIN, PTPN6, DBNDD1, TFR2, GPR160, TLE1, PLEKHB1, PRTFDC1, HES1, DZIP1L, ITGB2, SLC1A3, CDCP1, ZFHX3, CCDC141, FRAT1, CLUH, OLFM1, KBTBD11, RCAN3, SAMD5, AGPAT3, OXCT1, PRR13, HCRT, B3GNT2, ENPP5, PPP4R4, C4orf46, DUSP1, DACT2, ALDH1A2, MSC, FGFR2, ZFHX4, HOXB3, B3GNT7, DRAXIN, DLX3, LPGAT1, KLKB1, MAPK13, HR, GEM, CISD3, MRGPRF, REM1, MTUS1, PRDX2, EGLN3, SPART, LMCD1, CRYAB, TPM1, NTF4, HPCAL4, DIPK1B, WNT16, HOXA2, PRRG3, CD248, CD2, SAMHD1, QKI, HSD17B10, GNA15, RBFA, PTPN22, RUNX3, TEX12, AHRR, BMP5, PTPRQ, NMRK1, HOXD4, ERG, FGF9, NPHP4, SERPINI1, CD244, SLC25A39, CAMSAP3, VGLL4, CUBN, MDGA1, EHBP1, GPAT4, DAPK1, SQLE, BLTP3B, GNMT, CDKL2, PLBD1, TNFSF13, PPP2R2C, ALDH5A1, DOCK2, GPM6B, HEYL, PAK1, GLIPR1, PLAT, PLAUR, IDI1, MAP1LC3A, ELOVL2, SBK2, LRRC71, AGT, FGD3, UNC5C, NTN4, GJB1, SEMA3D, NAV2, ALPK1, DNAJB1, TMEM178A, CDCA7L, FASN, SPINK5, PANX2, CYP7A1, CDV3, RDH5, PCSK5, STK17B, C1QTNF1, SLC43A3, PERP, NSG1, RYR2, DUSP5, ST8SIA2, F2, MMD, P3H4, MATN4, STXBP2, TSPAN18, C1orf216, DENND2A, CLEC11A, CASZ1, TTC12, FZD3, RNFT2, KCNA3, SLC16A3, PPM1H, DDIT3, RPS6KA1, PSMB1, IL20, HOXD8, TDO2, TMEM9, CLIC5, CACNA1D, RGS11, TPPP, FHOD3, WNT10B, LACTB2, CA9, ZNF385D, PKN3, MMP24, PREX1, CELA2A, PHGDH, SDR16C5, AK5, CHODL, EPS8L2, RASL11B, GAS2L2, MYH14, HIBADH, ELOVL5, FMOD, ECHS1, FLNC, KAZN, UBXN11, PTGIR, PTGES, RNF122, MLIP, LHFPL5, SLC26A11, TNFSF14, WDR31, NUP210, SH3TC1, PTPRD, POLR3H, SFRP2, PPP1R15A, DLG4, PROCR, CEBPB, TDRKH, MMP23B, RIMS1, CD84, ZBED2, PON3, KCNJ15, ADAMTS16, S100A14, ALOX15, CMTM2, STAT4, CACNB1, QDPR, CAPN10, UPK3A, COL4A6, LRRC28, STARD4, PTHLH, FCRL3, NUP205, CSRP2, DACT1, SRPX, GAP43, RGMA, PTPN11, KIF5A, DKK3, TPM2, LLGL2, GPR37, VMP1, BMP3, TUBE1, SLC6A4, CELSR2, ADAMTSL2, HLA-DOB, DEPDC1B, MRPL39, NRG4, MAMSTR, SLC16A13, IL27RA, RHBDF2, BRSK2, ANGPTL4, CHAF1B, BTK, FRMD4B, ATP8B4, CYP26B1, FRRS1L, MEI4, CCR4, MARVELD3, GDPD5, PRKCB, TPD52L1, ITPRIP, PID1, ADGRG3, TRIM2, TTR, ITPR3, FMO1, CDKL1, CFAP99, CYP1B1, METTL26, DYNC2I2, COL6A5, GABRA2, IPMK, NTN3, KYNU, MAN1A1, TSHR, SLC2A2, FGD2, PSIP1, TLR2, CIDEC, IGSF10, COL12A1, MYO10, WNT5B, APLN, DCUN1D2, STON2, PKP2, SLC38A4, NID1, CTHRC1, BCAP31, TNFAIP2, EYA4, CALHM6, MCF2, UAP1, CHP1, RCAN2, ACKR1, FAM221A, LRRN3, CPZ, NR4A3, LRP2, RGN, SCML4, ANO4, PDGFB, DDIT4L, HOXD9, GNPNAT1, MED12L, MYCL, PIK3CG, CD36, PGD, PLPPR5, CD109, ANKRD29, HLCS, MGST3, ITGA6, ADAMTS8, EMX2, TENT5C, POLR2G, PDK2, OCIAD2, H2AC17, F2R, PLEKHA4, ACOXL, MARCHF10, SERPINB5, FBXO2, STEAP1, ADORA1, FCGR1A, PARM1, CD101, ALDH3A1, SKAP1, CMYA5, THPO, MOK, FMO3, SLITRK6, SEMA4B, ALDOC, CXCR6, IDH1, CRHBP, CDR2, GBE1, EPHA7, FITM2, ADIPOR2, LIPE, LEF1, RGS4, ANGPTL1, CCDC68, RNF144B, PLAU, ID2, DCXR, ZFP92, OGN, UCP3, WFDC1, GRID2, CASS4, CPE, NYNRIN, SEMA6D, COL13A1, PRDM8, CD226, TMEM106A, POC1B, VLDLR, TUBB2B, AGPAT1, NRXN1, SDK1, MZB1, PLCE1, SMOC2, PCDH9, KDF1, FBLN5, RABEPK, ACAA1, COL4A2, PAICS, FN1, KATNBL1, STK26, GSTM3, ATP2A3, MSX2, LNX1, RDH10, FGF13, CS, KIFC2, NUDT7, DBI, C1QC, NUAK1, CD4, GPM6A, SYNJ2, PYGB, ASTN2, ACE2, SHROOM4, GPR174, SEMA3B, PPL, PTK2B, LHFPL2, BPNT2, BANK1, RDH16, TESMIN, TOP2A, PARP14, LRRC9, DCLK1, ADAMTS5, ENPP1, SORD, MCTP2, GCLM, PAM, CA11, ENTREP1, CPXM1, ADAMTSL4, LTBP4, NAPSA, MGST2, SUCNR1, CYB5R4, PGM3, KAZALD1, SLC45A3, RSPH3, HBEGF, FAM131C, MCTP1, NXPH2, SYNC, C1orf198, HTRA3, NCKAP1L, CD38, LPIN1, GATA6, PDLIM3, NPTXR, TM4SF1, NID2, WWC1, CHST9, PI16, COL3A1, KIAA1958, EDNRB, IRX3, BATF2, CNTNAP1, OLFML2B, KCNK7, DLL4, ATF3, GADD45B, ISYNA1, QPCT, MGLL, NUDT14, FBXW5, SPON1, PFKFB1, NEO1, CAMK4, CNN2, TRAP1, SGCD, UST, SETD7, CDH3, ABCD3, NXPH3, DNAJB5, BCO1, DSC2, PRELP, TENM3, MTUS2, ADIPOQ, RNF39, MPC2, TBX18, NR4A2, SLC2A13, C3orf80, C9, SLC38A3, AMDHD1, NKX2-3, TACR1, HSBP1L1, CPT1C, GPER1, AK1, FBN1, CCDC47, GATA3, PTX3, SLC16A1, RNF157, IGSF8, SLC25A33, ACSS2, ATP8B3, MYOC, RARG, PGAP1, RGS10, IL1A, IL1R2, ADGRV1, ADCY7, SLC16A7, LRRC66, CPT2, WNT5A, LYPD4, RNF183, SHMT1, ANO3, RBPJ, C1QA, SCARB1, SLC22A4, SLC25A34, AXIN2, ANGPTL7, NDUFV1, SUSD4, CHPT1, IL7, HS3ST1, TLR10, EGR3, HOMER1, SCPEP1, CXADR, NMI, CHST1, CD86, CAT, SAT2, PRRT1, RFX2, COL21A1, PLS1, TBC1D20, SSUH2, DMRT2, CEACAM20, FZD4, SLC15A2, SHOX2, APOD, GSDME, HOXC8, TNNT1, SIRT5, PPARG, EGFL6, ZMAT5, RTN4, CCN1, CA8, ELMOD3, TLN2, DES, TMOD4, ID1, ARHGAP30, SLC9C2, C1orf122, IL17D, F10, RSPO1, AGBL2, DENND6B, PIK3CD, SELP, C7, ZFPM2, SPINT2, CST3, ITGB4, PDE6C, TSPAN5, DDAH1, ARHGAP44, SLC5A9, FZD7, NMNAT1, PLPP2, HOXB2, CD247, SERPINB9, TRAT1, PNPLA2, ENTPD8, FLNA, LPCAT4, AKAP19, UNC93A, SLC16A12, CDH1, ATF5, S100A2, CNN3, CLEC12A, ACKR3, RELN, GRK4, TMEM143, DCLK3, TASL, OSGIN1, DLGAP5, WNT2B, NMNAT3, C5AR2, IL20RA, VMO1, ACAT2, TRIB3, IL18R1, KLHL33, EVI2B, DUSP18, HMCN2, CCDC30, VSIG2, CD82, CP, GFOD1, CDH8, CCBE1, CCL3L1, THEMIS, PC, NOX5, FREM2, HPX, PTGER2, CYSRT1, ALDH1A1, KLF4, HOXB5, ZSCAN9, LGI2, CD300C, RASGEF1A, KCNK6, SLC1A4, TSPO, DIPK2A, DYNC1I1, PCOLCE, MRPS18B, APCDD1, LGALS12, BCL11B, CELSR1, ALKBH6, PANK1, DTX1, CAMTA1, PPBP, TGFB2, GALNT5, ORC1, PPM1L, WNK2, CX3CR1, MDFIC, SLC7A2, APOLD1, CORO6, ADAMTS20, PON1, IGSF3, SUFU, NUPR1, DPT, ATAD2, IRS2, P4HA2, AMBP, GATA5, PDCD1LG2, YBX2, NKAIN1, SYNPR, CRISPLD2, BARX1, SULT1B1, ARHGEF3, FLT4, CYB5B, CRB2, PLXNA4, FAM111B, ZDHHC2, CILP, HOXB8, FAM78B, CYTIP, FABP9, SERPINB7, MREG, SMARCD3, PAPSS2, HSDL2, MYRIP, CYP51A1, ASPG, CDH23, IFIT2, SERTAD1, NOXO1, ULBP1, SLCO4A1, PRKAR2B, CD37, CADM3, TSHZ3, PTRH2, SIX2, MAMDC2, MRAS, PANX1, PLIN1, MYO7B, LGI3, SCRN1, SYNGR1, APOH, COL1A1, PRRG2, TMEM158, GXYLT2, RBPMS2, BEX1, PCBD1, PLOD2, MGP, DLEC1, GATM, HDC, LHFPL1, ABTB2, GPSM2, VTN, NTM, RASSF7, PWWP3B, DAAM2, DENND1C, GHR, ALB, NANOG, GABRD, CTSW, PARD6B, ZFP36, CLDN15, TBX1, OSMR, BNC2, ZC3H12A, EGFL7, FMN1, ZNF660, ADK, LMO7, MPZL3, ZNF311, SPATA17, EXPH5, DGKB, PTPRF, FRAS1, SUSD5, SMIM1, SH3GL3, RBP1, S1PR3, CRYM, FYB1, ETAA1, CDK15, DOCK10, SPACA9, COL6A3, IL17RB, MYLIP, BICD1, C1QBP, NGF, CPSF6, MBP, NPAS3, ARHGAP20, PAQR9, GLIS2, YIPF1, ABCG1, LSMEM1, RNASEL, LGALS1, ADAM22, SHTN1, VWCE, NKAIN2, PEBP4, KCNJ2, SLC22A3, GOLGA4, TIAM1, RND1, PARP11, IL22RA1, CCDC170, PLCL2, PCYOX1, CHN1, NRBF2, ILDR2, AIFM2, HTRA1, PHLDA2, ASB13, CPEB1, H3C6, AQP3, LRFN5, CAMKK2, DNAL4, STX1A, TTC36, SH3BGR, GJC2, ITGBL1, AFMID, PTK7, BCAM, ACVR1C, RSPO3, OSGIN2, GRTP1, SLC3A2, EPHA3, COL5A2, FOS, TRPM3, DBN1, ABCB8, PGR, MISP3, PAFAH1B3, MAL2, SLC44A3, JUNB, ST6GAL2, CHI3L1, TACC2, PLEKHA7, GNAZ, CLU, ATP2B1, TSPAN13, SEMA7A, CACNA2D1, TMEM182, PRICKLE1, CCRL2, GALR1, GSTZ1, C4A, PIK3R5, SC5D, PLCG2, C11orf65, RND2, OSR1, GBA3, TOM1L1, IRAG2, FGFR3, CCDC80, ADH1C, PIK3C2G, ROBO4, B3GNT8, CLDN3, VWA8, ZNF396, FAIM2, INMT, MTSS1, FERMT1, SCX, UCHL1, SKAP2, KCNQ4, KCNK13, LRRC49, ALDH1A3, MAP4K4, CGNL1, SPTBN2, BICC1, STOX2, LMNA, N4BP3, DOLK, CCDC69, HUNK, FNDC1, CCDC24, TMPO, HACL1, WSCD2, ECH1, FAM124A, SLC47A1, RAI2, FAM81A, G6PD, NPC1, FABP4, SNAI1, DCST1, PPM1E, OPTN, TJP1, AP1S3, RGS6, RERGL, TP53INP2, GCNT4, SPTBN1, SCD, NINL, ZNF711, RAVER2, PRDX6, ADAM23, SLC46A2, PROX1, LIPG, DUOX1, SPSB1, GALNT7, BAIAP2L1, UNC45B, SBK1, PGK1, SLC25A17, TMEM269, BHLHE40, DAB1, HOOK2, ACOT4, CHRD, RHOBTB3, ADCY6, ITGB1, PTPN3, GRHPR, ARHGEF16, NYAP1, CD9, GUCA1B, HSD11B1, MICALL1, NTF3, JPH4, TSC22D2, PBK, MFAP5, IRF1, IL10RA, TMPRSS13, GPT, PLG, HYAL4, RHOH, DDR1, OTUB2, RARRES2, UBASH3A, SLC22A23, LMOD1, SFRP5, PGM1, AZIN2, FCMR, ASPNAT, PAPPA, GADL1, PGM5, ACAA2, UROD, GIMAP8, SGK1, TCF7, DTNA, NEDD9, TNFSF8, SH2D1A, RHPN1, VTCN1, HDHD3, PRPSAP1, PLSCR4, BCKDHB, PTPRK, ARHGAP4, TLR6, C9orf72, MGST1, LAD1, ITGA4, OS9, APLP1, HTR1B, ADCY3, VKORC1L1, BOK, ADAM2, SALL2, ELL2, C3, LAMC1, EMP1, SOCS1, NCF4, ATOH8, EMILIN1, ETV4, LZTS3, ARAP2, TMEM135, NKAIN3, PDE4D, PFKFB3, TST, BACH2, CUEDC1, GPR68, SMAD9, ITGAM, SCN3A, LIMCH1, TLR3, SMTNL2, LYVE1, MMP2, CATSPERG, ACKR4, TNFSF13B, SLC35G1, MORN1, SLC16A9, FAP, SH3BP4, HAPLN4, LTBP3, SLC25A20, KYAT3, CAMK1, KIAA0930, ETFB, ZFPM1, HSPB8, IQCE, PLEC, HMGCR, RIPK4, PLD1, NDRG4, TMEM120B, TMEM266, HHAT, C5, HDHD5, THSD4, GPR34, CLIC3, FIBIN, P4HA3, GLI3, NPW, BEND6, AIG1, LDHD, COLGALT2, TYROBP, FAH, LRRC1, BMAL2, ANTXR1, ADAMTS4, SH3YL1, NOS1AP, ABCB6, PRKCZ, SLC6A13, PXDN, COL8A1, LCP2, E2F7, PBX1, DNAJC1, SNTB1, CYP2E1, ECHDC3, VEGFC, STYK1, FSIP1, ZNF555, CPB2, GRAMD2B, LEPR, PDE7A, MCTS1, RAB37, TLCD3A, ACO1, JAKMIP1, KIF5B, CCR2, LZTS1, SCUBE1, KREMEN1, ISLR2, CDH20, FAM20A, NFATC2, HOXC10, ADCY4, PTPRC, SEMA4D, ADGRD1, GPD1, TMEM150C, TMTC4, DYNLRB2, CD93, LEP, SLFN11, SIK2, HEPACAM2, MAP2, KIF26A, PHYHIPL, RAB6B, OLR1, ESRP2, TIMD4, SH3GL2, CTTNBP2, FGFRL1, CASKIN1, TBC1D10C, PSAT1, BICDL1, PVRIG, EZR, CASP1, SPNS3, MC5R, MMP27, GEMIN8, SOD1, HPSE, FZD2, LGALS3BP, WT1, KCNN3, NHERF2, C5AR1, PODNL1, NHSL1, HSD17B6, MAFF, BMX, UBE2QL1, SNAI2, PPARA, HOXB4, F2RL2, PGLYRP2, CD200R1, MACROD1, ARSJ, AK4, TCIM, TIPE1, CD180, OBSL1, FBLN1, SYN2, F3, GCNT1, C1QB, ALX1, CACNA1I, SFRP4, DEPDC7, ABCD2, ISLR, ANO9, SLCO1A2, CFAP100, NUF2, NDNF, AGMO, ISM1, SELL, NHERF1, PLPPR3, CCN3, CYP7B1, CRLF1, PIK3R6, CRTAC1, ANXA9, ICA1L, ORMDL3, FLT3, ZNF628, WNT2, CD40, MAP9, PEX5, RORC, SLC25A21, MEIS1, CREB5, NR2F2, COL5A3, TMEM151A, LY86, PTAFR, CLDN1, GDE1, OBSCN, P2RY8, STK40, ADRA1A, CITED2, CD320, FBXL2, LRRC8C, SLC39A10, AKR1D1, COQ10B, TBX5, ABCC2, DISP1, LYPLA1, MMRN1, MPZL2, EMB, IKZF3, PCP4L1, DUSP10, PTCHD3, STUM, NFIL3, APOE, GALNT16, OSBPL6, DNAH10, CITED1, CCDC85C, CDO1, PSPH, OVCH1, ID4, TGIF1, SMIM26, TANC2, ANKH, RASL12, MCAM, CSDC2, NKX2-5, FBLN7, BST1, LAMB1, CEP57L1, SLAMF7, PCLO, SEMA3E, COL8A2, P4HA1, MICU3, FDPS, PTGER1, LONP2, TMEFF2, S100A8, NKD1, PRXL2A, ENPP6, PAQR8, BAMBI, RAB34, TMEM205, FAM124B, ACER3, EPCIP, AR, PHLPP2, TCF23, HTR2B, ICOS, MEGF6, GLUL, DGAT1, CD3D, GABRA1, FCRL1, KCNMA1, NTNG1, MAP4K1, GPIHBP1, CST6, CSRNP1, TMEM98, RGS7BP, GALK2, PHYH, MPZ, MATN2, ASB5, CRAT, FSTL1, MET, APH1B, EOMES, DDX41, C8orf89, WNT9A, TRIM63, COL23A1, HSPD1, BDKRB2, SYK, RANBP3L, CHRNA4, TIMM44, TRIM14, SDHC, IRF6, AACS, FLYWCH2, LRP4, GREM1, DEFB1, UGDH, RASSF2, GSDMA, GARIN1A, ADRA2A, ARHGAP28, NFKBIZ, TDRD12, NDUFA13, STAP2, SPEF2, ZNF185, KCNJ5, COLEC12, EEPD1, SERPINE3, AIF1L, MRPL44, SLC7A5, TMEM134, ITGA8, NR2F6, GRIK5, PTPRO, SLIT1, GPR85, HSPB1, CCL2, SMOC1, RTN4R, NT5C3A, LSMEM2, RGS16, TMEM220, EBF3, AREG, GARIN1B, CYFIP2, CYBB, CFAP263, TESC, MTNR1A, AFAP1L1, TPGS2, PTGDS, SCN2B, SLC25A12, ATP1B1, GUSB, TSPOAP1, BIN2, ACADSB, KCP, RHOQ, EGR1, SYT1, FERMT2, CROCC2, TMEM100, TGM5, CIMIP4, MEIS2, P2RX6, SLIT3, CA4, SEPTIN1, ATP8B2, SLIT2, ADGRL2, USP42, SCG5, ETFRF1, ALS2CL, SULF2, RADX, SRPX2, MCCC2, POR, PDGFD, AKT2, FABP7, DHRS4, SLC30A5, ELOVL6, EBF2, LRRK1, PLTP, AP1AR, GZMK, P3H2, AOAH, MCEE, SLAMF1, AHI1, ISL2, RETSAT, SULT2A1, TUFT1, CSAD, ANKRD22, NDUFA10, FBP2, GRIA2, HCK, C2CD2, LRRC75B, ZDHHC1, TMEM132C, PAPLN, MAPK10, MCOLN2, PRR5, ATL1, ASB16, ZC2HC1A, WFDC2, ARHGAP15, CD3E, KCNIP3, GLI2, SERPIND1, SERF2, TPBG, SLC6A17, TSPAN32, DCC, ME3, PTGR1, PAK4, CTNNBIP1, HENMT1, CCL16, LSR, ITIH5, MAP4K2, NCAPG, FAM111A, FGF10, SLC4A3, SNCG, WWTR1, KCTD16, LPAR4, TMEM272, GRIA3, DIRAS3, ATP10D, HDAC9, SLC8A1, NLRC3, KNG1, UPP1, SLC6A20, FGG, NIM1K, DRC2, ATRNL1, YOD1, GPC1, UPK1B, TOX, HPGD, CYP27A1, HAPLN3, GFPT2, CPNE8, TRHR, FST, NES, TNFRSF9, BTN2A2, CCDC8, STXBP6, SERTAD4, CHI3L2, A2M, TALDO1, NEDD4L, BTNL9, CLSTN3, BTBD19, STMN4, PRKCG, OPRL1, DEPP1, ENTPD1, CELF4, SRXN1, SNX16, CD8B, SCD5, NCEH1, PAXBP1, PDZK1, PTPRJ, IL16, TRPM6, SLC46A3, SIPA1L1, NIPAL2, PINK1, ELAPOR2, LURAP1L, CLCA4, GC, ROR2, MFNG, SHISA3, GYS2, MICOS13, KCND3, SMOX, GATD1, RTN4RL1, ANKEF1, C1RL, KLRK1, CLEC2B, AMBN, LAMA3, MCM4, CD99L2, INHBB, GSC, AARD, PRSS35, SCP2, RBP7, HSPH1, TPRG1, PLCD3, PDHA1, SYT14, VSIG4, P2RY10, COL14A1, TMEM41A, NT5DC2, ACER2, VIPR2, FKBP10, FLRT2, MACROH2A2, HAND2, HRG, ITK, CPXM2, PSMD5, DGKH, ANKS6, SORCS1, KRABD3, JCHAIN, SLC41A2, PRDX3, CACNB2, SSTR3, FOXC1, AKNA, PON2, LAMC3, EPHB2, SIX5, DNAJC12, TP53I3, PLK2, BOC, OSR2, GNAT1, SUSD3, ELN, SLC35F2, ADAMTSL3, SERPING1, HES2, FANCA, EVPL, MASP1, DMXL2, HOMER2, SLC4A4, SPTLC3, ABHD5, CRYZ, GALNT15, MYMK, TRAF3IP3, SNED1, HIF3A, SLC25A29, NOCT, NR4A1, NKIRAS1, CCN4, DTX2, RNF180, STAC2, CFAP161, FHIT, HPGDS, NXN, NIT1, PPP1R1B, NR1D1, CALML4, GCG, CLEC3B, E2F2, MKS1, MAP3K14, GABRA4, CXCR4, C2, F13A1, CMKLR1, PPP1R1A, IL33R, GPR35, PTGDR2, PGAP2, CHRM2, ZNF521, PTH1R, SLC4A11, IKZF2, SPARC, NIPAL1, SH3GLB2, MYO1D, SERPINB2, NPR3, UNC5B, TNFSF15, VIT, FCN2, SLC30A3, TP73, P2RX7, ACO2, TNC, RAMP1, FMO2, TSPAN2, CDH11, ART4, CACNA2D3, ADAM33, MAP6D1, PLXNC1, SFRP1, LY75, S100A12, CCDC85A, GAS6, COL1A2, CRYZL1, MAOB, CEBPA, SYTL3, SLC16A2, FCHSD1, KIAA1755, AJUBA, FGA, PTGFRN, LRMDA, INPP5D, SERPINB11, APOB, SHROOM1, ZNF579, TNFSF9, TSPAN4, INSIG1, NELL2, CSF2RB, NEGR1, GNAI1, POPDC2, EPHB6, TIMP1, SLC44A5, TMEM145, GLRB, CEP112, FAM117A, TNFRSF19, PBX4, RHOD, EXOC3L4, FHAD1, RERG, TARS3, TMEM156, LGR5, POSTN, LRRC2, NFXL1, GPC6, RGS13, ANO1, STC1, WDR17, FSCN1, SREBF1, CTNNA3, PDZD4, GHITM, MARCO, OR51E1, PDGFRA, PAK3, TMEM95, EN1, PGC, LGALS3, GJA1, PCCB, FGB, SV2B, AQP1, SCEL, GRAMD1C, HACD2, HS3ST3A1, SPOCK2, EPOR, SPOCK1, WEE1, TCF15, MYOM1, MST1R, ADGRF4, ADRA2B, CFAP69, KANK4, TF, PALMD, ECHDC1, TNS1, IL6, SLAIN1, DAGLA, PBLD, ELL3, GNB3, FAM110C, ITGB8, INSYN1, GALNT12, FMNL1, RASSF9, RCN3, NPY1R, LOXL4, ST3GAL5, BHMT, S100A6, CRACD, XG, CCDC190, TSPAN15, AK8, MAB21L3, SERPINC1, ADRB1, EDAR, MAP3K21, GZMH, JCAD, ELAPOR1, EVA1A, ENO2, ARL4C, ADGRG1, ASXL3, ETV7, HSPA8, DSP, SPON2, ISL1, SSC4D, DRC10, SGCA, SYTL1, FBXL17, SLC6A8, TSPAN11, HS3ST3B1, CGAS, SBSPON, SOCS3, DDX25, ITIH2, ZNF831, KLHL34, IFNLR1, DSEL, MMP19, PTGFR, LINGO1, TLX1, OTULINL, NOS2, SLC1A5, GFRA1, ACSL1, ADA, TKT, PLK3, SHMT2, RIMS2, KLHL32, ACSM4, TSKS, TUB, TC2N, CHP2, SLCO2B1, CRABP1, XRRA1, GRK5, ADAMTS9, PRCD, MAP3K9, PCK1, ACADM, EPDR1, TTC9, RAC2, HOXA10, CABLES1, PEX3, PTGIS, ARHGAP24, NSDHL, GRIA4, TNRC6C, SERINC2, DYSF, CCL21, CD96, HAVCR2, TCF21, DBT, VAT1L, PRDM6, SLC25A16, KLF5, ENDOU, ADGRF5, BMP7, ME1, CACNA1H, TNNI3, WLS, EFS, ZDBF2, SLC25A25, IMPDH1, ITGB7, ZHX1, NRCAM, TRNP1, PAH, KLB, PDK3, CDC25B, TMTC2, CNKSR2, RPS6KL1, PLCH2, NHSL3, FGFR4, TRABD2B, MAK, GPX4, GRM7, DOCK5, ITGA11, LPAR1, AMMECR1, DSG2, TTC23, ACADS, ASPA, MAP1A, CDC25C, PXYLP1, MAML3, CYP4B1, CCND2, CMKLR2, DACT3, DACH2, EEIG1, H2BC26, ACOT11, CDK2AP1, ADAMTSL1, ENC1, DAPK2, SHF, SHISAL1, TXNRD1, KRT8, IYD, CA2, SLCO4C1, DENND11, NEIL2, EFCC1, TMEM154, CFTR, BMP4, KCNS3, MAP3K1, OLFM3, IL7R, ITM2C, DLG2, GPRC5C, PECR, LSS, RAB38, DHX58, SERINC5, G0S2, NKX3-2, GCNT2, NKAPL, CLDN23, PDCD1, FAM162A, GPR156, GRIP1, FGF1, TSPAN12, TMEM163, IL13RA2, PREX2, CARD9, KERA, ACAP1, XPNPEP2, KIFC3, ARL4D, EPHX2, CSTA, GAL3ST3, PLCH1, LONP1, TMEM38A, SLC2A4RG, NFE2, PLA2R1, MCM5, FRMPD4, ZNF232, ARHGAP6, DKKL1, FZD8, LDLRAD4, DDO, COL22A1, ZAP70, ZNF365, TGFB3, SPACA1, NLRP12, DIRAS2, PRRX1, H2AJ, NPTX1, SH3BGRL2

Column: 41467_2023_39191_MOESM5_ESM.xlsx-MAD_vs_RAD-Unnamed_2
Caption: and WL groups compared with the NC group. In situ Hi-C assays of all **2**  Supplementary Data 2
Genes (1147): FBXO32, TNNI2, GNAI1, AMBP, GCNT1, CNTN4, IGSF3, CCDC39, ANGPTL7, COL21A1, GTF2F2, FKBP14, DDIT4L, DNASE1L3, KCTD16, PPP1R18, ITGA8, RCAN2, MKRN3, LRRC2, SMTN, GPSM3, SIX1, IDO1, PTPN11, CERS4, RASL12, WNT2B, CYP2E1, GPR174, SELENBP1, SH3RF2, CELSR1, MAP1A, HOXD9, AKNA, KCNMA1, SPINK5, GRIFIN, CMKLR2, MATCAP2, VXN, TNRC6C, LRCH2, NFIL3, TPPP3, GAREM2, TSPAN2, GPR55, CLGN, NPY1R, SULT2A1, CDKN2B, A2M, TLL2, SIX2, S1PR4, CD69, LURAP1, NKX3-2, TBX21, PLAU, CAMK4, CTTNBP2, LRRN1, ABCD2, ANGPT2, PFN2, CA11, ARL4D, CCL26, KCNN3, IRAG1, NREP, RASL11B, PSMD12, FGFR3, UNC45B, HOXB5, SELL, COLEC12, PCP4L1, PRMT2IP, HOXA10, ELOVL5, KCTD8, UNC5A, TACC2, PIM2, NEIL1, MYH11, LSMEM2, PTPRCAP, OXCT1, CCN5, HOXB3, ANKRD55, EN1, SLC4A11, FRRS1, TMEM154, FLT3, LRRN3, SCN7A, GNAT1, GALNT6, GAP43, JAML, KIAA0930, HES2, SCN1B, DEPDC1B, CD8B, MAP4K1, CHP2, PVRIG, CDH3, RTN4R, ENTREP1, PAPSS2, ADAMTSL5, FHL2, BIN2, GJC2, PRTFDC1, EGR2, GPR153, MYOC, RTN1, SERPINC1, VTN, PTPN22, GZMH, BDKRB2, NOBOX, KRT14, ADAM12, SLC1A4, CNTNAP1, GRAP2, TMC8, CCN1, CD37, KERA, PHLDB3, FEZ1, FCHSD1, TCF7, RASGRP1, TSPAN5, EMILIN1, UBXN11, NOXO1, PI15, CD79A, COL6A3, PAICS, CCL3L1, SMPD3, SYTL3, C7, C1QTNF6, TAFA4, MYOCD, CDK15, TNFRSF4, ALDH1A1, ARHGEF37, SCG5, ICAM3, GFAP, SLAMF1, HOXD4, SAMD11, ATRNL1, AGBL4, FGD3, GPC6, DUSP10, SYNPR, FAM131C, EGFLAM, CDKL2, ADAM22, DOCK10, BCL11B, FABP7, IRF8, KCNAB2, SH3GL3, HPCAL4, PKDCC, ADAMTSL2, ISM1, GLRB, PRR5, CHI3L1, PSAT1, COL6A6, KLHL33, FSTL1, KCNQ4, ARHGAP25, DCC, SOD3, BMAL2, SHISA3, SLC9A7, ITGB7, MEIS1, TNNI3, TDO2, TDRP, CTSW, CXCL12, SSUH2, JPH4, DSTN, COL8A1, SEPTIN11, FGFR2, SEPTIN6, CCDC3, PBX4, MGP, PLCB1, TCF21, CXCR6, HOMER1, HOOK2, ACAP1, A2ML1, MAP3K14, GALR1, PRKCQ, DUOXA2, CHL1, ARHGAP15, LDB3, ITGBL1, CA2, COLGALT2, SLC15A2, ENTPD2, IL1R2, CDKL1, KCNS3, MARCHF10, FANCA, FIBIN, NEK1, UBASH3A, MMP2, KCNIP3, EMX2, HOXB4, CDON, PID1, ALX1, SORBS2, PTPRD, ZC3H12D, PCLAF, LMOD1, DNAL1, TSPAN18, PPARGC1A, AK5, SAMD12, POSTN, ZNF385A, PDE6C, CSPG4, GALK2, FMO3, TOP2A, RGS16, SKAP1, LRRC17, ZFHX3, DPP4, LMO2, ZAP70, UNC13D, CPXM1, SBSPON, PLCD3, HPGD, RGS14, TSHR, ESM1, SERPINI1, ST3GAL5, PRKG1, JADE2, ICOS, ARHGAP4, GFPT2, SLIT1, GPM6A, APLN, CXCL9, TNC, SPTBN1, SPNS3, IYD, DCBLD2, MAMDC2, TBC1D10C, CASZ1, COL4A6, MCTP1, TBX1, MAP3K1, OLFML3, LY75, NKAIN2, ABAT, RANBP3L, PDCD1, MYLK, ZNF831, LRCH4, LY9, MME, SCLY, UNK, PPP1R12B, CD28, BACH2, NTRK3, NAPSA, P4HA3, DSG2, ETV4, FBP2, LCK, ST6GAL1, ABTB3, SIT1, SPIC, GUCY1A2, FGF18, CD3E, GJB6, GPR68, SEMA4B, TSTD1, RNF44, LMCD1, SEC22B, PROX1, NHS, GPR85, MAPK10, PTGES, CRABP2, KCP, LRRC75B, MYO1G, ALDH7A1, DEPDC7, TBX5, PLBD1, CD40, SLC22A23, CCN4, IL1RAP, RNF17, SIPA1, RHPN2, PLCH2, SLC16A12, MAP3K9, FOXP2, NPNT, UCP2, RASSF7, SULT1B1, CCDC47, MC5R, SERTAD4, DENND2D, TNFRSF13C, DGKB, SLCO2B1, SGSM1, CITED2, RASSF6, TMEM9, MAP4K2, SPON1, SIX4, NUP210, NFATC2, TMEM135, DNAJA4, SH2D1A, KAT2B, FLYWCH2, RADIL, FCN2, LRRC4, PRDM6, AEBP1, DAPP1, VEGFD, HPSE, HOXC8, STAT4, CACNA1I, CTLA4, PLOD2, CRLF1, BPNT2, RTN4RL1, ITGA4, CD84, HINT3, SNTB1, SLPI, FGF1, ARL4C, CDC14A, ZNF106, CGNL1, GREM1, MSC, ETFDH, NRAP, SPACA1, MRTFA, BMP7, VCAN, PROCR, FGF10, LRP4, EHD3, LGI2, ADGRD1, PTGDS, ZNF711, SEMA4D, ALB, CCL21, IL21R, MAL, ADGRG5, CD4, NAV2, FLT4, RASGRP2, RAI2, PCK1, ANXA5, RAB37, HOXA1, ULBP1, ANGPT4, PCYOX1, SH3TC2, SNX32, CRYM, CXCR3, ANPEP, ADAMTS8, EDAR, RSPO3, CACNA2D1, BCL2A1, ARHGAP9, ENPEP, PRTG, DLG4, SCN2B, SSBP3, SLC4A3, TMEM272, USP43, WNT5A, LYVE1, TTC36, SAMSN1, SHCBP1, CD2, NRCAM, MAST3, TRAF3IP3, HSPB8, HOXB8, HOXD8, CXCR4, ELL3, IL33R, MRGPRF, ELN, CDV3, IKZF1, GCLM, SKAP2, APOD, SEPTIN3, PRKD2, NUGGC, VIP, LIMD2, PLPPR3, MMRN1, PGM5, HOXC10, LONP2, TBX3, SCML4, EPHA7, TNXB, SLAMF6, LTBP2, THBS4, SLITRK6, MCOLN2, HS3ST3B1, NKX2-3, MARCKSL1, FGF2, TNFSF9, C1QTNF1, GDF6, LRFN5, TESPA1, RFLNA, ADCY7, CHRD, SLC25A17, SMPDL3A, PRDM8, TAL1, NTF3, TGFB3, OBSL1, SATB1, TMEM156, FAM20A, KCNK4, RASSF9, BICDL1, LMX1A, RET, P2RX1, BMERB1, ZDHHC14, RASSF5, TFPI, ZNF503, MMP27, SERPINB9, GFPT1, CD8A, IL27RA, KCNK2, RND1, TRAF1, XG, NUAK1, CDH2, TUBB4A, NOX5, PLEKHB1, CD226, ADAMTS1, MAPK13, DUOX2, MOB3A, GNAO1, ALPL, CCSAP, XPNPEP2, BMX, CD27, ROBO2, FMO2, PRKCG, ARHGAP45, RASD2, MMP16, LEP, CLDN11, STAMBPL1, LTBP4, SUSD3, PLEKHS1, FAM180B, MYBL2, LEPR, AOAH, GUCA1B, TMEM26, ANGPTL4, GMIP, SLCO2A1, OVCH1, RGS4, PML, GALNT5, ZNF396, CADM3, DKKL1, NALCN, ADAMTSL4, UGDH, SETD7, GNG8, PDE7A, ITK, PARD6G, FAM171B, TAGLN, IKZF3, KCNMB1, DTNA, RGS17, MYL9, CGAS, PI16, TTC12, SKIDA1, NHERF1, FOXF1, BST1, NFATC1, CLMP, ENHO, CACNB4, OSTC, TPM2, HADHB, TIPE3, CAMK1D, TXK, CYFIP2, NME8, ANXA1, CACNB2, CRTAM, ELOVL4, P2RY8, TNFSF14, TLE2, CRACD, ADGRF4, ADAMTSL3, TRHR, TNFAIP6, ISLR2, PDLIM3, MMUT, TMEM269, SCD5, TCF23, RABEP1, MYH14, CLU, TRAF5, UPK1B, ECM2, ANGPTL1, GFI1, ATP1A2, NLRC3, CTNNA3, TYMS, FCRL3, LAX1, SFRP4, MATN4, RIMS2, XCR1, COL12A1, BLK, GRB14, SYT2, TNFRSF25, SUCLA2, NT5E, C5AR2, ANKH, PLAGL2, PAX5, CRTC2, DCLK1, SLC6A4, CDC25B, PBLD, SLC9A1, SNCG, NIM1K, FCRLA, F13A1, CD6, SYTL1, FCRL1, HAPLN3, ASTN2, HOXA2, PBK, TENM3, VIPR2, TDRKH, ANO9, CRHBP, EOMES, PAQR9, FAIM2, RERGL, NFAM1, ARAP2, SLC25A16, DACH1, RUNX3, LIG1, RTN4, CDH13, PGC, SLC8A1, HS3ST1, CYB561A3, NES, RARRES1, MCM4, PIP5K1C, ZDBF2, QPCT, GIPR, GCNT2, ATL1, PLCE1, CUEDC1, FCMR, HOXD3, SMOC2, SEPTIN1, POU2AF1, PODNL1, UCP3, JCHAIN, CD22, CCND3, SLC25A34, MICALL2, KCNK13, DNAH10, ST8SIA5, ABTB2, SEMA4A, GRID2, MOV10, CXADR, LIX1, PRKAR2B, DACH2, NID2, LCP2, TMEM140, PRKCB, TRAF4, C3orf70, SASH3, MS4A2, JAK3, ARMC12, SLC22A17, PMPCB, CYP4B1, CCR4, ETV5, ATP2A3, DACT3, ECRG4, FFAR4, FBP1, PLCG2, APLP1, MYO1B, TRMT9B, PLPPR5, CAMK1G, ACKR4, GCG, SDCBP2, TBX18, CNIH1, SLC7A10, LIMCH1, WNT10B, SLC2A6, CLDN1, FAM114A1, CPXM2, STK17B, TF, GBE1, RASAL3, DYNC1LI2, NEGR1, ACP5, TESC, ABCG1, PPP1R14A, ADRA2A, TRPM3, CRISPLD2, CORO1A, TTC9, CYBRD1, PDGFD, STC2, SLC45A3, CYP26B1, IL17B, HAND2, ITGB4, NEK10, EHBP1, EGLN3, NKIRAS1, PALMD, CXCL14, TEAD1, MARCO, SLC35F1, KRABD3, ADGRE3, CILP, MSX2, FNDC1, WAS, KIFC2, PHEX, HOXC9, PRELP, ACKR5, ZNF521, PTHLH, RELN, SHMT1, TRAT1, RCAN3, SEMA3E, MET, CSK, FGF9, CNN1, PIK3CD, EPDR1, CD40LG, ISL2, ERRFI1, RGS13, SPON2, STON2, ITPR3, NET1, MYCN, TLCD2, MLPH, SLAMF7, KCNT2, SSX2IP, IGSF10, MTUS2, GATA6, RRAD, WDR17, PHGDH, WNT11, PCOLCE, FBN1, THEMIS, FKBP9, PTGFR, KIT, RNF150, PREX1, NKD1, PRSS12, ADAMTS20, PRICKLE2, SCUBE1, ADAMTS16, THSD4, TRHDE, SLC25A22, APH1B, ALDH1A2, TMOD4, KLHL32, PRRT1, ID4, GPR18, SALL2, CCR7, FAM180A, HOXB6, ACKR1, MYBL1, FERMT2, TIFA, STK26, CD207, FAM117A, KBTBD11, OLFM3, INPP5D, GRIA2, TMEM51, RAB27A, ACTG2, PTPN7, TSPAN15, CDCA7L, TC2N, RSPO1, GALNT12, CSRP1, CHPT1, MYMK, CAP2, DMRT2, CCL16, SEMA3D, CFAP161, MEIS2, SLC41A2, TOX, PERP, CKMT2, OGN, FMNL1, CARMIL2, MMP19, PAMR1, FABP4, WDFY4, IL7, EFHD1, CORO6, DEF6, ASB2, LEF1, EVL, TMEFF2, AGAP2, MDFI, LRRC36, IL12RB1, TLN2, CACNA1H, RDH8, PRKCZ, KCND3, ASPN, H3C6, ADRA2B, TP53I11, ADAMTS6, CARD11, DENND2A, IL7R, NOX4, NEDD4L, NTM, CNN2, SIPA1L1, PAK3, NIPAL1, CHRM2, RIPOR2, MYO7A, MPP3, GAB3, ZHX1, CALHM6, FAP, TMC6, SLAIN1, WNT5B, PYGB, CST7, TECPR1, MAB21L3, KCNA3, ARHGAP27, CPE, RHOQ, HAVCR2, SCN3A, MZB1, FHOD3, LOXL1, NOVA1, HRH2, KCNQ5, SLC16A10, CHST13, PRCD, HS3ST3A1, KCNK6, GPSM2, CACNA1D, ENPP6, F2RL1, UNC5B, AIFM2, PLXDC1, NLRC5, CAMKK2, PLSCR4, RAC2, NCAM1, EPHB6, ADAMTS5, UAP1, RAB38, SDR16C5, HTR2B, SPART, SCD, XK, CITED1, PAPLN, ENPP3, MAB21L2, CCDC136, SGMS2, COL1A1, TPRG1, CLCN3, COL1A2, DGKA, KLKB1, JAKMIP2, FLNA, EMB, IKBKE, PINK1, NEFL, RAMP1, MAP4K4, SEMA3A, MN1, PEG3, FAM78A, P2RY10, TRERF1, STXBP5L, CCL19, TSPOAP1, SERPINF1, KLHL23, PCP4, HIF3A, GCSAM, HTRA3, DGKG, CYB5B, FNDC5, MYL1, ARHGAP33, IL16, ASPH, SERPINE1, RHOH, MCF2, ZFPM2, ENTPD8, MYL4, SEMA3C, MFAP5, KLF5, FGF13, COL3A1, SLIT2, PPM1E, ANKRD50, AMDHD1, HLA-DOB, RNF157, FYB1, FLNC, HMCN2, DNAH11, PHF19, SERPINB7, CYP7B1, FBLN7, EAF2, PCED1B, SEMA6B, PGLYRP2, TRPC4, METTL24, TMEM158, WNT2, ADGRV1, DPF1, RBPMS2, KIF5A, CA8, SEMA3B, NYAP1, COL6A5, EPHA3, GZMK, DES, TSPAN12, STMN4, FCHO1, MYL11, ACTA2, GRAP, EEIG1, TMPRSS13, CLVS1, PKD2L2, CD79B, CTHRC1, PRR12, OSR1, PCDH17, SLC38A4, IL13RA2, CD5, GPR35, PPM1L, PDE5A, TIMD4, SH3GL2, PCLO, MANSC4, CD19, LPAR5, DUSP2, ARHGDIB, CKB, DSP, GPC4, KIF1A, CD3D
